Paper: PMC12328512 (part 2 of 2)
Gene lists read by software from the paper's tables and supplementary files (Rummagene). Names were converted to human gene symbols, whatever the organism studied; row order is not kept.

Column: 10238_2025_1808_MOESM1_ESM.xlsx-Table_S3-Table_S2_Genes_with_significant_differences_between_cirrhosis_and_normal_samples_GSE26440
Genes (1472): ABCA1, ABCA13, ABCA5, ABCB1, ABCB4, ABCD2, ABCD3, ABCE1, ABHD14B, ABHD15, ABHD2, ABHD5, ABLIM1, ABRAXAS1, ABTB3, ACCS, ACER3, ACOX1, ACSL1, ACSL4, ACSS2, ACTN1, ACVR1, ACVR1C, ACVR2A, ACYP1, ADA, ADAM9, ADAMTS3, ADCY3, ADGRE1, ADGRE2, ADGRG1, ADGRG3, ADK, ADM, ADORA2B, ADORA3, AGAP4, AGFG1, AGPAT5, AGTPBP1, AGTRAP, AIG1, AIM2, AIRIM, AK3, AK6, AKIRIN2, AKR1C3, ALDH1A1, ALDH8A1, ALDOA, ALKAL2, ALOX5, ALOX5AP, ALPK1, ALPL, AMIGO2, AMPD3, ANKRD12, ANKRD22, ANKRD36B, ANKRD46, ANKRD49, ANKRD9, ANKS1A, ANLN, ANO10, ANPEP, ANXA1, ANXA2R, ANXA3, ANXA5, AOC3, AP3B2, AP5B1, APBB1IP, APH1B, APLP2, APMAP, APOBEC3B, APOBEC3C, APOBR, AQP9, ARG1, ARHGAP12, ARHGAP26, ARHGEF10, ARHGEF3, ARHGEF40, ARHGEF9, ARID3A, ARL11, ARL14EP, ARL2BP, ARL4A, ARL8A, ARPC1B, ARRB2, ARRDC4, ASAP1, ASCC2, ASF1A, ASGR2, ASPH, ATAD1, ATG9A, ATOX1, ATP11B, ATP5F1D, ATP6V0D1, ATP6V0E2, ATP6V1C1, ATP8B4, ATP9A, ATXN1, AZU1, B3GALT2, B3GNT5, B3GNT8, B4GALT5, BACH2, BAG3, BANK1, BASP1, BATF, BATF2, BAZ1A, BBS12, BBS2, BCAT1, BCL11A, BCL11B, BCL2A1, BCL6, BEND2, BEX2, BIRC3, BIRC7, BLNK, BLOC1S1, BMX, BOD1, BORCS7, BORCS8, BPHL, BRI3, BST1, BTAF1, BTBD18, BTBD19, BTLA, BTN3A3, C12orf57, C12orf75, C17orf75, C1QA, C1QB, C1QC, C1RL, C1orf162, C3AR1, C4BPA, CA4, CAAP1, CACNA2D3, CAMK2D, CAMK4, CAMKK2, CAMP, CAPG, CAPN3, CAPN7, CARD16, CARD6, CASP5, CAV1, CAVIN2, CC2D2B, CCDC191, CCDC50, CCK, CCL25, CCL5, CCNA1, CCNJL, CCPG1, CCR1, CCR3, CCR6, CCR7, CCR9, CCRL2, CD14, CD160, CD163, CD177, CD19, CD2, CD200, CD24, CD247, CD27, CD274, CD28, CD300LF, CD36, CD3D, CD3E, CD3G, CD52, CD55, CD58, CD59, CD63, CD69, CD7, CD72, CD79A, CD81, CD82, CD8A, CD93, CD96, CDA, CDC123, CDC20, CDC25B, CDC42EP3, CDC42SE1, CDC42SE2, CDCA7L, CDK5RAP2, CDKN1C, CDKN2D, CEACAM1, CEACAM21, CEACAM3, CEACAM4, CEACAM6, CEACAM8, CEBPA, CEBPB, CEBPD, CEBPE, CEBPZ, CELA2B, CENPC, CENPH, CENPK, CENPW, CEP290, CEP55, CEP57, CERT1, CETN3, CETP, CFAP20, CFAP36, CFD, CFL2, CFLAR, CHCHD10, CHI3L2, CHIT1, CHMP2A, CHMP7, CHSY1, CHURC1, CKAP4, CKLF, CLC, CLDND2, CLEC1B, CLEC2B, CLEC2D, CLEC4D, CLEC4E, CLEC5A, CLHC1, CLK1, CLU, CMC1, CMTM4, CNIH4, COLGALT1, CORO2A, COX16, CPA3, CPD, CPEB4, CPSF6, CR1, CREB5, CREG1, CRIP1, CRISPLD2, CRTAM, CRTC3, CRY1, CRYBG3, CRYZ, CSF2RA, CSF3R, CSGALNACT2, CSRNP1, CST7, CTDSPL2, CTNNA1, CTSA, CTSD, CTSL, CTSO, CTSW, CUX1, CX3CR1, CXCL1, CXCL10, CXCL16, CXCL5, CXCR1, CXCR4, CXXC5, CYB561A3, CYBB, CYBC1, CYP19A1, CYP1B1, CYP4F2, CYSTM1, CYYR1, DAAM2, DACH1, DCAF17, DCK, DDAH2, DDHD2, DDIAS, DDIT4, DDX17, DDX5, DENND11, DENND2D, DENND3, DGAT2, DHCR7, DHRS13, DHRS9, DIAPH2, DLC1, DMXL2, DNAJC3, DNAJC5, DNASE1L1, DNMT1, DNTTIP1, DOCK10, DOCK4, DOK3, DORIP1, DPH3, DPM2, DPY19L3, DRAM1, DRC8, DSC1, DSC2, DSP, DUSP2, DUSP3, DYNLT1, DYNLT3, DYNLT5, DYRK2, DYSF, DZIP3, E2F3, E2F5, EBF1, ECHDC3, ECI2, EDEM2, EEF2, EFHD2, EHBP1L1, EHD1, EID2B, EID3, EIF2D, EIF3D, EIF3H, EIF4E3, EIF4G3, EIF5A2, ELANE, EMILIN2, ENPP5, ENTPD1, ENTPD7, EOGT, EOMES, EPHX2, ERAP2, ERLIN1, ERMN, ERO1A, ESF1, ESS2, ESYT1, ESYT2, ETS1, ETS2, EVL, EXOC6, EXOSC4, EXT1, F5, F8, FAM169A, FAM174A, FAM20A, FAM228B, FAM3C, FAM53C, FAM76B, FANCL, FAR2, FATE1, FBL, FBN2, FBXL13, FBXL5, FBXO6, FCAR, FCER1A, FCER1G, FCER2, FCGBP, FCGR1A, FCMR, FCRL1, FCRL3, FCRL5, FCRLA, FEM1C, FERMT3, FES, FFAR2, FGD4, FGF13, FGFBP2, FGR, FHIP1B, FHIT, FIG4, FIGNL1, FKBP5, FKBP9, FKTN, FLOT1, FLOT2, FLT3LG, FLVCR1, FLVCR2, FNDC3B, FOSL2, FOXM1, FOXO6, FPR1, FRAT1, FRAT2, FRMD4B, FUNDC1, FURIN, FUT7, FYN, FYTTD1, G0S2, GABARAPL2, GADD45A, GALNT12, GALNT14, GALNT2, GAPDH, GAS2, GAS7, GATA3, GBE1, GBP3, GCA, GCLM, GCSAM, GDE1, GEMIN5, GEN1, GGH, GGTA1, GIMAP1, GIMAP6, GIMAP7, GK, GK3, GLA, GLIPR2, GLOD4, GLRX, GLT1D1, GM2A, GMFG, GNA15, GNAQ, GNG5, GNLY, GNPDA2, GNS, GOLGA8N, GORAB, GPI, GPM6A, GPR160, GPR174, GPR18, GPR183, GPR27, GPR84, GPRASP1, GRAMD1A, GRAMD1C, GRAMD2B, GRB10, GRINA, GRN, GSPT2, GSR, GSTO1, GTF2I, GYG1, GZMA, GZMK, GZMM, H1-0, H1-6, H2AC17, H2BC12, H2BC12L, H2BC15, H2BC21, H2BC5, H2BC9, H4C4, H4C8, HAPSTR1, HAUS6, HCK, HDAC4, HDC, HERC2, HGF, HIP1, HK2, HK3, HLA-DMA, HLA-DMB, HLA-DPA1, HLA-DPB1, HLA-DQA1, HLA-DQB1, HLA-DRA, HLA-DRB4, HLX, HMG20A, HMGB2, HMGN3, HMOX1, HNRNPH3, HNRNPU, HOOK1, HOXB2, HP, HPD, HPGD, HPSE, HSDL2, HSP90AB1, HSP90B1, HVCN1, HYCC2, ICOS, ID3, IDH1, IDI1, IER3, IFI35, IFIT1, IFITM2, IFITM3, IFNGR1, IFNGR2, IGF2R, IGFBP7, IGLL5, IGSF6, IKZF3, IL10, IL10RA, IL10RB, IL12RB2, IL17RA, IL18R1, IL18RAP, IL1B, IL1R1, IL1R2, IL1RAP, IL1RN, IL2RB, IL32, IL7, IL7R, IMMP1L, IMPA2, IMPDH1, IMPDH2, INHBA, INSC, IQCF6, IQGAP1, IRAG1, IRAK3, IRF2BPL, IRS2, ISOC1, ITGA2B, ITGA4, ITGA6, ITGA7, ITGAM, ITGB7, ITK, ITM2A, ITPKC, JAK2, JAKMIP1, JCHAIN, JDP2, JMJD6, JPT1, JUNB, KAZN, KBTBD7, KBTBD8, KCNE1, KCNE3, KCNF1, KCNH8, KCNJ15, KCNMA1, KCTD12, KDM5D, KDM6B, KIAA0319L, KIAA0930, KIAA1586, KIF13A, KIF1B, KIF20A, KIF21A, KIR2DL2, KIR2DL5A, KIR2DS2, KIR3DL1, KISS1R, KL, KLF5, KLF7, KLF8, KLHL2, KLHL5, KLHL8, KLRB1, KLRC3, KLRC4, KLRD1, KLRF1, KLRG1, KMO, KPNA5, KREMEN1, LACTB, LAIR1, LAIR2, LAMTOR5, LAT, LATS2, LAX1, LBH, LCK, LCLAT1, LCN2, LCORL, LDHA, LDHB, LDLRAP1, LEF1, LGALS1, LGALS2, LGMN, LGR6, LHFPL2, LILRA2, LILRA3, LILRA5, LILRA6, LILRB1, LILRB2, LILRB3, LIME1, LIMK2, LIN7A, LIPT1, LMNB1, LMO2, LPCAT2, LPGAT1, LRG1, LRRC25, LRRC4, LRRC69, LRRN1, LRRN3, LRTM2, LTB4R, LTF, LY9, LY96, LYAR, LYN, LYRM1, LYRM7, LYSMD2, MACIR, MAD1L1, MAFB, MAFF, MAFG, MAL, MAML2, MAN1C1, MAN2A2, MANSC1, MAOA, MAP1LC3B, MAP2K6, MAP3K20, MAP3K7CL, MAP7, MAPK14, MARCKS, MARCKSL1, MARCO, MATK, MBD6, MBOAT2, MBOAT7, MCEMP1, MCTP1, MCTP2, MDFIC, MDN1, MED6, MEF2C, MEGF9, MERTK, METTL18, METTL8, METTL9, MFSD6, MGAM, MGST1, MICAL1, MICU1, MICU3, MIER3, MIGA1, MILR1, MKNK1, MLKL, MLLT11, MLLT3, MME, MMP25, MMP8, MMP9, MOAP1, MOSPD2, MPHOSPH10, MPHOSPH9, MPO, MRFAP1L1, MRPL19, MRPL3, MRPS28, MRPS33, MS4A1, MS4A4A, MSH2, MSRA, MSRB1, MSRB2, MSRB3, MTARC1, MTERF3, MTF1, MTMR3, MTPN, MTX1, MUC8, MXD1, MYBL1, MYC, MYD88, MYL9, MYOM2, NAA25, NABP1, NACC2, NAIP, NAMPT, NAP1L1, NAP1L3, NAPEPLD, NAPRT, NARF, NATD1, NBEAL2, NBPF20, NCAPG2, NCF2, NCF4, NCOR2, NCR3, NDST2, NDUFAF1, NDUFB3, NEBL, NEDD1, NEDD4, NEFL, NELL2, NET1, NEU1, NFE2, NFIL3, NFKBIA, NFKBIZ, NFXL1, NFYB, NHERF2, NIBAN1, NIPSNAP3B, NLRC3, NLRC4, NLRP12, NME8, NMT2, NOC3L, NOG, NOL8, NOP58, NOSIP, NPIPB15, NPL, NPM1, NPW, NQO2, NR1D2, NR3C2, NRCAM, NSA2, NSMCE3, NSUN7, NTNG2, NUBPL, NUCB1, NUDT9, NUMB, NUP153, NUP35, NUSAP1, OAT, OCIAD2, ODC1, OFD1, OLAH, OLFM4, OLFML1, OPHN1, OPLAH, OPN3, ORM1, ORMDL3, OSBPL5, OSCAR, OSM, OSTF1, OTULINL, OXCT1, OXNAD1, P2RX1, P2RY10, P2RY13, P2RY14, P2RY8, PADI2, PADI4, PAFAH2, PAG1, PAM, PAPSS1, PARP15, PCDH9, PCDHB12, PCMT1, PCNX1, PCOLCE2, PCSK5, PCYT1A, PDCD4, PDE4B, PDGFC, PDGFD, PDLIM7, PDP1, PDSS1, PDZD8, PDZK1IP1, PECR, PF4V1, PFDN5, PFKFB2, PFKFB3, PFKFB4, PGD, PGK1, PGLYRP1, PGM1, PGM2, PGS1, PHC2, PHF10, PHF21A, PHOSPHO2, PHTF1, PHYH, PIBF1, PIGW, PIK3AP1, PIK3C2B, PIK3CB, PIK3IP1, PIM3, PIWIL4, PKD2, PKIA, PKIG, PKM, PLA2G4A, PLA2G7, PLAAT4, PLAC8, PLAG1, PLBD1, PLD1, PLEKHA1, PLEKHF2, PLEKHG1, PLEKHN1, PLEKHO1, PLEKHO2, PLIN3, PLOD1, PLOD2, PLP2, PLPP1, PLPP5, PLPP6, PLPPR3, PLS3, PLSCR1, PLSCR4, PLXDC1, PLXDC2, PLXNC1, PNMA1, PNOC, PNPLA1, PNPLA6, POLD1, POMZP3, POP5, POR, PPIL3, PPM1M, PPM1N, PPP1R16B, PPP1R3B, PPP1R3D, PPP3R1, PPP4R1, PRAG1, PRC1, PRDM5, PRF1, PRG2, PRKACB, PRKCD, PRKCQ, PRKD2, PRKX, PRMT6, PRODH2, PROK2, PRSS23, PRSS33, PRTN3, PRUNE2, PSPH, PSTPIP2, PTEN, PTGDR, PTGS2, PTPN4, PTPRCAP, PTPRK, PTX3, PVALB, PVRIG, PYCARD, PYGL, PYHIN1, QPCT, QRSL1, QSOX1, RAB10, RAB13, RAB20, RAB27A, RAB31, RAB32, RAB39B, RAB3D, RAD54B, RALB, RALGAPA2, RALGPS2, RARA, RARRES2, RASGEF1A, RASGRP1, RASSF2, RBAK, RBM4, RBM47, RBMS1, RBPJ, RCAN3, RDM1, RENBP, REPS2, RETN, RFLNB, RFX7, RFXAP, RGL1, RGL4, RGS18, RHAG, RHOG, RHOT1, RHOU, RIT1, RNASE2, RNASE3, RNF125, RNF144B, RNF182, RNF19B, RNF24, ROPN1L, RPAP3, RPL22, RPL3, RPL31, RPL36, RPL37A, RPL3L, RPL6, RPS24, RPS4Y1, RPS7, RRAGD, RRAS2, RRP15, RRS1, RSL24D1, RSPH9, RTN1, RTN3, RTN4, RUNX3, S100A11, S100A12, S100A6, S100A9, S100P, S1PR5, SAC3D1, SACS, SAMSN1, SAT1, SATB1, SBF2, SBK1, SBNO2, SCML1, SCN3A, SCOC, SCPEP1, SCT, SECTM1, SELENOM, SELP, SEMA4A, SENP7, SEPTIN1, SEPTIN9, SERPINA1, SERPINB1, SERPINB10, SERPINB2, SERPINF1, SESN2, SF3A2, SGK1, SGMS2, SGPP1, SH2D1A, SH2D1B, SH3BGRL2, SH3GLB1, SHISA4, SHKBP1, SHOC1, SHPRH, SIAH2, SIGIRR, SIGLEC10, SIGLEC5, SIGLEC9, SIPA1L2, SIRAL2, SIRPA, SIRPB1, SIRPD, SIRT1, SKAP1, SKAP2, SKIC3, SLA, SLAIN1, SLC11A1, SLC16A10, SLC16A5, SLC16A6, SLC22A15, SLC22A4, SLC25A37, SLC25A40, SLC25A43, SLC25A44, SLC26A6, SLC26A8, SLC28A3, SLC2A3, SLC36A1, SLC37A3, SLC38A5, SLC39A10, SLC40A1, SLC44A5, SLC49A4, SLC4A7, SLC51A, SLC68A1, SLC7A5, SLC7A6, SLC9D1, SLCO3A1, SLCO4C1, SLFN5, SLPI, SMAD7, SMARCAD1, SMARCD3, SMC6, SMIM15, SMPDL3A, SNRNP40, SNX27, SNX3, SNX8, SOCS2, SOCS3, SORL1, SORT1, SPAST, SPI1, SPIB, SPIDR, SPIN4, SPINK4, SPOCK2, SPRTN, SPTLC2, SPX, SQOR, SRA1, SRGN, SRPK1, SRSF4, SRSF8, SSB, SSH1, ST6GAL1, ST6GALNAC3, STAT3, STAT4, STAT5B, STEAP4, STK26, STK3, STK39, STOM, STRBP, STX11, STX3, STXBP2, SUCNR1, SULF2, SULT1B1, SUMF2, SVIL, SWAP70, SYNE1, SYT16, SYTL2, TACSTD2, TAF1A, TAS2R10, TBC1D10C, TBC1D2, TBC1D4, TBC1D8, TBX21, TBXAS1, TC2N, TCF12, TCF4, TCF7, TCIRG1, TCL1A, TCL1B, TCN1, TDRD9, TECPR2, TENT4A, TESPA1, TGFA, TGFB1I1, TGFBI, TGFBR3, THBD, THBS1, THEM4, THEMIS, THEMIS2, TIFA, TIGD1, TIGD2, TIGD3, TIGIT, TIMP1, TIMP2, TIMP4, TIPARP, TKT, TKTL1, TLCD4, TLE3, TLE5, TLR1, TLR10, TLR2, TLR4, TLR5, TLR8, TMC4, TMEM106B, TMEM109, TMEM120A, TMEM128, TMEM14C, TMEM151B, TMEM161B, TMEM168, TMEM218, TMEM243, TMEM260, TMEM263, TMEM267, TMEM33, TMEM45A, TMEM45B, TMEM91, TMUB2, TNFSF13B, TNNI3K, TOM1, TOP6BL, TOR1B, TOX, TOX2, TP53I3, TPD52, TPD52L2, TPM4, TPST1, TPST2, TRAM1, TRAT1, TRIB1, TRIB2, TRIM25, TRIM28, TRIQK, TRMT11, TRMT61B, TRNP1, TRPM6, TRPS1, TSEN34, TSHZ3, TSPAN13, TSPO, TSPYL5, TTC39B, TTC7B, TTC9, TUBB2A, TUBB6, TUT4, TXK, TXN, TYROBP, UBAP1, UBASH3A, UBE2F, UBE2H, UBE2Q2, UBE2S, UBXN2B, UCP2, UGCG, UPP1, USB1, USP16, USP32, USP44, USP53, USP9Y, UTP3, UTS2, UXS1, VAMP3, VAMP5, VASP, VCAN, VIM, VMP1, VNN1, VPREB3, VPS51, VPS9D1, VSIG4, VSIR, VSTM1, VWA5A, VWCE, WBP2, WDFY3, WDR11, WDR43, WDR75, WIPI1, WNT10B, WSB1, WSB2, XCL1, XPO6, YAE1, YIPF1, YJEFN3, YPEL4, YTHDF3, ZAP70, ZBTB1, ZBTB41, ZBTB6, ZC3H12D, ZCCHC7, ZDHHC19, ZDHHC20, ZDHHC23, ZDHHC3, ZFAND1, ZFP36L2, ZFP62, ZFP69, ZFY, ZHX2, ZNF100, ZNF106, ZNF121, ZNF141, ZNF146, ZNF22, ZNF223, ZNF236, ZNF256, ZNF266, ZNF281, ZNF302, ZNF304, ZNF404, ZNF420, ZNF43, ZNF430, ZNF438, ZNF439, ZNF45, ZNF467, ZNF506, ZNF514, ZNF516, ZNF559, ZNF566, ZNF573, ZNF600, ZNF644, ZNF680, ZNF708, ZNF711, ZNF782, ZNF827, ZNF83, ZNF831, ZNF84, ZNF850, ZNF879, ZNHIT6, ZYX

Column: 10238_2025_1808_MOESM1_ESM.xlsx-Table_S4-Table_S4_The_overlap_among_sepsis-related_DEGs_liver_cirrhosis-related_DEGs_and_the_hub_genes_from_the_WGCNA_brown_module
Genes (60): ANXA5, ARPC1B, BASP1, C1QA, C1QB, C1QC, C1orf162, C3AR1, CARD6, CCL5, CD163, CD52, CD59, CD8A, CDC42SE2, CST7, DDX5, DENND2D, DOCK10, DRAM1, ETS1, FCER1G, GIMAP6, GIMAP7, GMFG, GRN, GYG1, GZMA, HLA-DMB, HLA-DRA, IGSF6, IL10RA, LAIR1, LCK, LGMN, LHFPL2, LILRB2, LMO2, LY96, MAFB, MARCKS, MS4A4A, PLIN3, PLXDC2, PRF1, RAB10, RAB32, RGL1, RPL31, RPL37A, RPS7, S100A11, SH3GLB1, TCIRG1, TLR1, TSPO, TYROBP, UCP2, VAMP3, VSIG4

Column: 10238_2025_1808_MOESM1_ESM.xlsx-Table_S5-Table_S5_Feature_genes_selected_by_random_forest_and_SVM-RFE_analyses_in_the_cirrhosis_dataset_GSE25097_as_well_as_their_intersection
Genes (11): C1orf162, CD59, GZMA, HLA-DMB, HLA-DRA, IGSF6, LAIR1, MS4A4A, RAB10, RAB32, RPS7

Column: 10238_2025_1808_MOESM1_ESM.xlsx-Table_S5-Unnamed_2
Genes (10): CD59, GZMA, HLA-DRA, IGSF6, MS4A4A, RAB10, RAB32, RPL31, RPS7, TYROBP

Column: 10238_2025_1808_MOESM1_ESM.xlsx-Table_S5-Unnamed_4
Genes (7): CD59, GZMA, IGSF6, MS4A4A, RAB10, RAB32, RPS7

Column: 10238_2025_1808_MOESM1_ESM.xlsx-Table_S6-Table_S6_Feature_genes_selected_by_random_forest_and_SVM-RFE_analyses_in_the_sepsis_dataset_GSE26440_as_well_as_their_intersection
Genes (52): ANXA5, ARPC1B, BASP1, C1QA, C1QB, C1QC, C1orf162, C3AR1, CARD6, CCL5, CD163, CD52, CD59, CD8A, CDC42SE2, CST7, DENND2D, DOCK10, DRAM1, ETS1, FCER1G, GIMAP6, GIMAP7, GRN, GYG1, GZMA, HLA-DMB, HLA-DRA, IGSF6, IL10RA, LAIR1, LCK, LHFPL2, LILRB2, LMO2, LY96, MARCKS, MS4A4A, PLIN3, PLXDC2, PRF1, RAB10, RAB32, RGL1, RPL37A, S100A11, SH3GLB1, TLR1, TSPO, TYROBP, VAMP3, VSIG4

Column: 10238_2025_1808_MOESM1_ESM.xlsx-Table_S6-Unnamed_2
Genes (10): CARD6, CD59, CST7, GYG1, HLA-DMB, HLA-DRA, LHFPL2, MS4A4A, SH3GLB1, TSPO

Column: 10238_2025_1808_MOESM1_ESM.xlsx-Table_S6-Unnamed_4
Genes (8): CARD6, CD59, CST7, GYG1, LHFPL2, MS4A4A, SH3GLB1, TSPO
